Paper: PMC8913984
Source: Rummagene, which extracts columns of genes from supplementary tables. Genes are given as human symbols even where the study used another organism, and not in the table's order.

Column: main.nxml--Gene_symbol
Caption: to screen the proteomic profiles of the egg whites. A total of 378 proteins (1,0**4**)  Description of the top 20 differentially presented proteins in each comparisonMUC5BCOL23A1NEGR1KRT12KRT15KRT19KRT6ALDHBLOC101749216MAN1A1A2MFGBKRT5FGALOC771972FGGAGTLOC101749246FLNBAPOV1APOA4RARRES1AVDLOC100858647LY86SDHAF1APOBVTG2HBBRLOC107049720VTG1VTG3SFTPA1
Genes (22): A2M, AGT, APOA4, APOB, COL23A1, FGA, FGB, FGG, FLNB, KRT12, KRT15, KRT19, KRT5, KRT6A, LDHB, LY86, MAN1A1, MUC5B, NEGR1, RARRES1, SDHAF1, SFTPA1
